Gene lists read by software from the paper's tables and supplementary files (Rummagene). Names were converted to human gene symbols, whatever the organism studied; row order is not kept.

Genes (8): AGR2 AGRN CDH16 GPRC5B PLOD3 SDCBP SRC TC2N
Column: fnagi-15-1070854.nxml--Unnamed_3; fnagi-15-1070854.nxml--ko_name
Caption: statistically significant as candidate biomarkers to distinguish VD from AD or NC (shown in **Table 3**)  AUC statistics per protein for the classification status of VD group from AD and NC groupsKARS, lysS–AGR2SORD, gutBTC2NSDCBPCDH16SRCPLOD3GPRC5BTHY1, CD90PLCDAGRNNARS, asnSTSG101, STP22, VPS23

Paper: PMC9905227
